Paper: PMC13055638
Gene lists read by software from the paper's tables and supplementary files (Rummagene). Names were converted to human gene symbols, whatever the organism studied; row order is not kept.

Column: can-24-4211_supplementary_table_2_suppst2.xlsx-P108-Unnamed_11; can-24-4211_supplementary_table_2_suppst2.xlsx-P124-Unnamed_11; can-24-4211_supplementary_table_2_suppst2.xlsx-P148-Unnamed_11
Genes (1167): RSAD1, SUCLA2, FLAD1, SETD9, QTRT1, NLRX1, TFB2M, HIGD1A, MRPL24, YBEY, ATIC, MPV17L, FHIT, RPL10A, NGRN, MRPL40, MTRF1L, HADH, PANK2, CMC4, GLS, UQCRC1, SIRT3, PYCR1, DNAJC30, MRPS24, BCL2L1, TAMM41, RPIA, NARS2, ECSIT, ADCK2, PCK2, ABCA9, C6orf136, GSR, TK2, SLC16A1, MYG1, CYP11A1, PRODH2, LETM2, FASN, ACSL6, LYPLAL1, SLC25A29, TIMM13, HMGCL, PTRH1, MPV17, MRPL11, SERAC1, MAOB, ACO1, OXCT1, NOTO, PICK1, RMDN1, KARS1, MRPS15, ATP5MK, OGG1, COA1, ALDH1L1, GFER, ACOX3, LAMC1, PPTC7, SDHAF2, NIT2, BCL2, GPX1, ACOX1, NSUN3, AGPAT5, RAB11FIP5, ENTHD1, GPT2, TIMM17A, MTPAP, PDK4, PPA2, UQCR10, TFAM, MCU, SLC25A32, PAK5, KGD4, SFXN2, ATP5ME, PPARG, ECHDC2, FECH, COX6B1, EEFSEC, MTG1, ALDH1L2, MRPL27, MTERF3, HMGCS2, BCS1L, AASS, BCL2L13, MRPS18A, PGAM5, ATP5F1C, AKR1B10, REXO2, TXNRD2, NUDT13, COMT, NBR1, PRXL2A, RCC1L, HSCB, OSBPL1A, CHCHD10, ATP5MG, TWNK, PHB1, MACROD1, MTFR1, COQ4, IMMP1L, UQCRB, NDUFA2, XPNPEP3, DDAH1, SLC25A31, PAM16, CARD9, NDUFB3, MRPL22, GLYCTK, SND1, RARS2, TMEM14C, GOT2, NDUFAF4, CCDC51, MYBPH, HSD17B8, HK1, ACAD10, METTL8, NDUFA6, ATP5F1A, SLC25A24, COX8C, CHCHD4, COX16, ALDH3A2, HTRA2, MPC2, IDH3G, ME1, CYP27A1, GPI, TRMU, HSPD1, ELAC2, SLC25A35, DIABLO, ABCD1, GLOD4, ACAD11, MOCS1, MIX23, ATP5MF, MIMS2, TOMM70, ARL2, NT5M, SLC25A33, FAM185A, NFS1, BCAT2, ATP5MC2, FUNDC1, HSD17B4, GSTO1, NDUFAF2, CMC1, FASTKD1, BAK1, ENDOG, NME6, C15orf40, TIMM44, OCIAD2, TMEM126A, S100P, GFM1, NME4, MRPL51, SARS2, RAB32, PPM1K, PDP2, RPUSD3, SLC25A10, OXR1, ME2, DHX30, SLC25A23, DCXR, SLC25A47, QRSL1, TIMM29, ARG2, BOLA1, COX7C, CYCS, ANGEL2, CKMT2, PUSL1, ACADL, TOP1MT, ALDH5A1, NUDT2, SLC25A6, PYURF, PTGES2, VWA8, CRLS1, DNM1L, SLC25A20, MGST1, SPR, NDUFA12, AHCYL1, MRPS17, ALKBH7, METTL15, ATXN2, GUK1, TXNDC12, CYB5B, ETHE1, DGUOK, LONP2, CLIC4, ORM1, PMAIP1, ATP5PO, ATP23, ACSF3, CHCHD6, NFU1, NDUFV3, FDX1, RECQL4, IDI1, MLYCD, FABP1, AADAT, PRDX4, TOMM5, RHOT1, C2orf69, COA8, PTGR3, HARS2, NDUFB5, SLC37A4, SCCPDH, AGXT2, NDUFB11, SLC25A45, TMEM186, MRPS25, ECI1, TSC22D3, IDH3B, PDHB, KMO, MRPL1, MALSU1, COQ10A, SLC25A41, FOSB, SLC25A25, FBXL4, COA4, COX4I1, PSMA6, MCUR1, GLRX2, NDUFC1, PRDX5, EXOG, STOM, MTHFD1L, MRPL53, OXNAD1, SDHD, NDUFA5, SYNJ2BP, SLC25A15, SUCLG1, ADCK5, ECI2, PARK7, MTX1, ABCB10, ACOT2, UQCR11, ISCU, RTN4IP1, MGARP, NEU4, SLC25A51, MFN2, SLC25A18, ACSS3, PRELID1, COX6B2, MSRB2, TRIB3, CLPX, MRPL20, ACACA, FARS2, PCCB, CISD3, COX6A2, BCKDHB, TOMM40L, MRPS18C, MRPL13, PUS1, SHMT1, EPHX2, EARS2, RPS15A, PITRM1, PFKFB4, CDC25C, MECR, MMUT, PXMP4, MRPS34, YME1L1, MAVS, UQCC2, OBSCN, LARS2, ABCA13, SDHAF1, MRPL45, ACAT1, SSBP1, GNG5, NIPSNAP1, COQ8A, UQCC4, RMND1, PKLR, LIPT2, RNASEH1, SLC16A11, TOP3A, MIEF1, DHRS7B, ALKBH1, P4HB, MRPL48, TRAP1, TOMM22, COX6A1, SERHL2, MRPS14, TMEM65, TMEM70, GRPEL1, FASTKD3, NDUFA9, NDUFB7, ALAS1, CMC2, MGME1, FTMT, CMPK2, DECR1, METTL5, GCDH, SLC30A9, ACSM3, TIMM50, TIMM21, GATD3, TIMCC, DLST, CHCHD3, ATP5MJ, COX19, UQCRQ, ACLY, LONP1, MDH1, FOXRED1, NAXE, DHRS4, TMEM143, C15orf61, MRPL32, TRMT2B, ABCB8, MRPL28, SLC25A34, HIBCH, RPS14, MCCC2, MRPL58, TPI1, COASY, PTCD3, RFK, DHODH, PAICS, MRPL9, SLC25A16, COQ3, MRPL21, DUS2, TYSND1, CPT1C, CKMT1A, OXLD1, PDHX, EFHD1, VDAC3, UQCRC2, SCP2, PET100, DHTKD1, CYP24A1, PRDX3, AKR7A2, HSPA9, COQ5, AMT, NDUFB10, UCP1, FIS1, LIAS, NIPSNAP2, SLC25A14, DAP3, NDUFAF3, PPIF, PI4KA, METAP1D, SLC30A6, ASS1, RAB5IF, MTHFD2L, SDHAF4, FKBP8, FH, HSD17B10, MTG2, LETM1, ACSL1, TIMM8A, PLPBP, OSGEPL1, ETFB, MICU2, ALAS2, MTERF2, OCIAD1, NDUFAF8, PC, RIDA, ATF5, PHYH, TTC19, TMEM126B, GCAT, NDUFS8, GBE1, MRPL39, CPT1A, PEX11B, COA5, MRPL54, BNIP3, MRM1, SCO1, APOOL, SLC25A13, ATP5IF1, NUDT19, HSDL1, RBFA, RAB35, UCP3, POLDIP2, DDIT4, ABCB9, TRIAP1, CPT1B, NDUFS5, HMGCS1, TMEM205, NCEH1, PXMP2, MTRF1, TOMM7, RDH11, GUF1, COA7, METTL17, TIMM9, ECHDC1, NUDT5, MRPL42, NTHL1, DHCR24, GOLPH3, SLC22A4, ACSM5, CYB5R3, DLAT, MYC, SLC25A3, UQCC1, CYB5R2, TRUB2, MRPL12, GTPBP6, SELENOO, MRPL38, MRPL16, ATP10D, NT5DC2, PDPR, MRPL15, AURKAIP1, STOML2, NAXD, TRMT61B, MRPL3, GLYAT, COX7A1, TMBIM4, HINT2, PRDX6, SLC25A43, LYRM1, OMA1, NDUFA3, OPA3, MTHFS, SLC25A27, SFXN5, ACO2, NNT, ROMO1, FAHD1, GPD2, SLC25A5, COX17, TRNT1, FDX2, NDUFAF7, MRPL52, MCEE, AKAP10, ABCB6, MPC1, TK1, COA6, FPGS, DMAC2, UQCRH, OGDH, LRIT1, CA5A, SARDH, MPV17L2, AIFM1, NDUFB9, GRHPR, MDH2, FASTK, SLC25A53, COX5A, BCL2L2, TSFM, GTPBP10, ALDH18A1, MTERF1, ADCK1, MRPL55, CRY1, OAT, TOMM40, NUDT9, WDR81, HAGH, DHRSX, NUBPL, ACOT7, AMACR, ADHFE1, MRPS5, SLC25A28, MSRA, MTCP1, DNAJC15, TEFM, PRORP, NOA1, DEPP1, SLC25A4, IFI27, HEBP1, GPX4, HIBADH, SLC25A40, OXSM, IARS2, L2HGDH, CPOX, STAR, COXFA4, PARS2, PDP1, CCDC127, MRPL30, ARMC10, CHCHD7, KYAT3, MRPS7, TFB1M, TSTD1, CS, COQ2, IMMP2L, DGLUCY, MTIF2, ECHDC3, NDUFS7, ACP6, ATP5PD, MTERF4, VARS2, CEP89, ISCA2, NRDC, DNAJC19, NDUFS3, DHRS1, COX5B, TXNRD1, ERAL1, TCHP, MCRIP2, ACSM1, SFXN3, MAOA, MRM3, CRYZ, GLDC, SQOR, AFG3L2, ACCS, PTCD2, VCX3A, NDUFB2, ACSL4, FTH1, COX7A2, IL25, MRPS18B, MFN1, ASAH2, NUDT8, HINT3, PRELID3A, ACSS1, RARS1, NDUFAF6, BLOC1S1, MRPS35, PISD, ATP5MC1, IDH2, TARS1, NDUFV1, PRELID2, CXCL8, DELE1, MRPL36, MICOS10, LDHD, BNIP3L, DNAJC4, TMLHE, UQCRFS1, ATP5MC3, MPST, C8orf82, HSPE1, AKAP1, TIMM17B, LYRM4, FDPS, FMC1, MRPL2, AK3, KIF1B, GHITM, NDUFA11, DDIT3, DUT, FAHD2A, CLPB, ARMS2, ATP5PB, NDUFS2, KAT14, NME3, C1QBP, TXN2, ABHD10, ACOT13, GFM2, ALKBH3, NIPSNAP3B, C5orf63, TOMM20, DBI, MTIF3, TOMM34, TUFM, MRPL47, POLG, MRPS27, LAP3, NDUFB8, HK2, BOLA3, ATP5F1B, ACADM, ASNS, SPRYD4, ISCA1, PDE12, DNA2, PRSS35, MCUB, MPC1L, ACAA2, PNPLA8, CASP8, PTS, CCDC90B, MRPL33, AARS2, NT5DC3, PLGRKT, OTC, ATP5PF, FASTKD2, SMDT1, ARF5, ABCD2, NAGS, DNAJC11, MTO1, KRT5, PGS1, TRMT11, SIRT5, SPG7, DTYMK, FDXR, CLYBL, MTCH1, AK4, SLIRP, APEX2, PPWD1, SPATA19, COQ7, TXNIP, TST, MFF, RDH14, ATPAF2, NMNAT3, ABCF2, MRPS9, DNAJC28, NADK2, SDHC, PRDX2, SNAP29, SLC25A36, MTFR1L, AFG1L, TSPO, GLRX5, MMADHC, THG1L, PTCD1, RPS18, DMGDH, CYP27B1, COX11, SDSL, DUSP26, GADD45GIP1, AIFM3, SLC16A7, FKBP10, ABCD3, SLC25A22, ABCB7, IDH3A, CHCHD1, PPOX, PDK2, AK2, ATAD3A, NLN, SLC25A26, TMEM177, BCKDHA, MCAT, NDUFS1, D2HGDH, SAMM50, PARL, MRS2, ECH1, ATPAF1, HEMK1, DCAKD, HSDL2, MMAB, MLH1, MRPS6, MRPL44, TIMM23, PPARGC1A, SLC25A17, SDHAF3, MRPL19, MRPL23, CBR3, GLS2, ALDH6A1, PDK1, PNPO, ACADVL, DMAC2L, MISO1, ACACB, MRPL43, NDUFAF5, PTRH2, SLC25A21, STX17, MARS2, ME3, LACTB, PDK3, LYPLA1, UCP2, TKT, NSUN4, NDUFC2, ACAD9, CCT7, NIT1, HAO2, MIMS1, RHOT2, CHDH, SRSF9, MRPL4, TARS2, OR2H1, APOO, BAX, TMEM11, KCNV1, SUGCT, PDHA2, PTPMT1, CPT2, DNAJA3, MRPL57, DMPK, ECHS1, MMACHC, TACO1, BID, NIPSNAP3A, SOD2, MTHFD1, HMBS, CYC1, MRPS2, MUL1, DDX28, LIPT1, COQ6, SCO2, CHCHD2, SLC25A44, COMTD1, TCIRG1, CYB5A, ACADS, NDUFS4, FUNDC2, SUCLG2, MRPS22, CA5B, MRPS31, CARS2, DLD, BDH1, IDE, HOGA1, ACYP2, RPL35A, PRODH, HCCS, CYP11B2, ALDH4A1, PACSIN2, COX7A2L, PSAT1, NDUFS6, HDHD5, DARS2, MRPL14, MRPL49, MRPS10, LACTB2, MCCC1, ACAA1, MRPL50, ACSF2, MRPS11, ALDH7A1, EMC2, GATB, ABHD11, COX6C, ISOC2, PRELID3B, PHB2, ATAD1, KLF2, MTFP1, SLC22A12, FAM162A, PDSS1, AGR2, PMPCA, SLC25A11, BCKDK, ATP5F1E, SDHB, ACOT9, LDHAL6B, POLRMT, PSTK, SLC25A37, NDUFB6, GCSH, RMDN3, SLC25A42, PABPC5, COX10, AGMAT, SURF1, GDAP1, OPA1, COX8A, SFXN4, STARD7, PMPCB, COQ9, CRAT, SUOX, TRIT1, GSTZ1, LYRM9, MTHFD2, MICOS13, FASTKD4, AGK, MGST3, MIPEP, MRPS16, GPAM, OXA1L, YARS2, MAIP1, GLUD1, GRPEL2, SPTLC2, TIMM10B, UNG, SPATA20, MSRB3, MRPS23, ACAD8, MTRES1, TIMMDC1, BAD, HSPB7, ALDH1B1, RAB24, MRM2, MTX2, NIF3L1, SLC25A30, MUTYH, DBT, EHHADH, GATM, MFAP4, PCBD2, SLC25A38, PINK1, COX4I2, PTPN4, LETMD1, GSTK1, COX7B, CHPT1, CISD2, PREPL, BLTP2, TDRKH, AUH, LYRM7, MRPL46, COQ8B, CHCHD5, ETFDH, MTFMT, PYCR2, SIRT4, FASTKD5, BPHL, NUCB2, HDHD3, MRPS28, THEM4, CAT, TRMT10C, GRSF1, POLG2, LYRM2, RPL34, MRPL37, MTRFR, COX14, SUPV3L1, COX20, NUDT6, ETFA, SHMT2, SOD1, AGXT, SDR39U1, PNPT1, PCCA, HIGD2A, NCOA4, PDHA1, SLC25A46, QDPR, SLC25A19, SLC25A39, OGDHL, ACSM2A, IBA57, PDSS2, CBR4, ETFRF1, NDUFB4, MRPL17, PDF, VDAC2, CLPP, CROT, MRPS30, STOML1, MRPL18, TCAIM, WARS2, THNSL1, TIMM8B, SLC25A12, AIFM2, NDUFA1, NDUFA13, TIMM22, HINT1, ALDH9A1, IDH1, SDHA, ATP5F1D, ACADSB, MRPS12, PIF1, TIMM10, MRPS21, NT5C, GTPBP3, SECISBP2, MRPL34, MTCH2, GAPDH, ALDH2, DEFB118, HADHB, IMMT, COQ10B, COX15, RDH13, COXFA4L3, LDHB, NDUFA10, MRPL10, MRPL41, MRPS26, MRPL35, CPS1, FXN, COX18, RPUSD4, CISD1, ATAD3B, ABAT, COA3, NDUFB1, MICU1, SFXN1, HADHA, SLC3A2, NDUFV2, NDUFAF1, NDUFA8, NDUFAB1, RCN2, TRMT1, ALDOC, GK, IVD, SLC25A1, SLC25A48, HTATIP2, LRPPRC, MRPS33, MRRF

Column: can-24-4211_supplementary_table_2_suppst2.xlsx-Ref-D0-Unnamed_1
Genes (335): IMMT, ME2, MRPS25, MRPL42, ATP5F1D, HSPD1, MRPS18A, MRM2, MARS2, ATAD3B, ARL2, OXSM, GATB, BID, HSD17B10, ACOT9, PDSS2, COX4I1, ALDH1L2, GPX4, TXNRD1, DNAJC11, AARS2, RPL10A, QRSL1, PNPO, SOD2, C1QBP, GADD45GIP1, MRPL4, GFM1, NDUFS1, BLTP2, MRPS2, MRPS27, MTG2, MRPL3, NOA1, NDUFA1, MTFMT, COX16, NDUFS2, LIPT1, VDAC3, CCDC51, IBA57, TFB1M, COX5B, MRPL28, NUCB2, NDUFA2, NFS1, TKT, TCAIM, DNA2, FAHD2A, FASTKD5, ATIC, MRPL39, TK1, FIS1, PARK7, MRPL27, ATP5MC2, MYC, MALSU1, TOMM20, SOD1, BCL2L2, DARS2, FH, MRPL50, LYRM4, MRPL23, ATP5F1C, LARS2, RPL34, ACSL4, COX17, MRPS18C, MTX2, SLC3A2, DLST, FASTKD2, TMEM126A, COQ8A, POLG, IMMP1L, COX14, SLC25A40, GDAP1, ACOX3, GLRX5, MRPS7, SLC30A6, MTERF4, MRPL14, NT5DC3, UQCR10, LIPT2, CCDC90B, ETFA, PHB2, MRPL53, COQ4, GUK1, PCCA, MRPS26, FPGS, ISCA2, UQCRQ, MRPS12, CHCHD5, ATP5F1A, SUPV3L1, AIFM3, MRPL48, MAIP1, YARS2, NDUFB11, PRELID1, PRDX5, MRPL21, FTH1, TUFM, DMAC2, COA6, OGG1, METAP1D, COX7C, NDUFA13, SSBP1, COA5, MRPL17, ARMS2, RDH14, NDUFAF6, NEU4, PMPCA, ROMO1, COQ10B, SCO1, SLC25A20, NDUFS5, SFXN1, RARS2, ABCB7, COX15, DDAH1, MRPS31, TIMM10, MRPL33, TFB2M, MRPS35, COQ10A, MRPL12, ELAC2, THG1L, DHODH, MRPL19, C8orf82, CPOX, UQCRC1, TAMM41, TIMM17A, FAM185A, ACADS, ATP5F1E, PSMA6, SARS2, RFK, HDHD3, COA7, RPUSD4, MRPL10, ATP5MF, ACAD9, SLC25A51, NDUFA11, MRPL41, SUCLG2, MCUR1, TPI1, PRORP, PDF, PAICS, MRPS24, SLC25A10, MRPL15, HMGCS1, CPT2, NDUFB5, TSFM, TWNK, CYC1, NIPSNAP3A, TRUB2, MTX1, METTL17, MRPS22, NDUFS8, TIMM8A, NDUFA12, GAPDH, MRPL57, NDUFS3, PARS2, GK, MRPL54, MRPL34, DTYMK, RPS15A, HSPE1, TIMM9, PTPMT1, COASY, TARS1, GFER, MRPL1, POLG2, ACADM, POLDIP2, HMBS, PHB1, DNM1L, PDE12, SDHB, FECH, PPOX, RPS18, PSTK, IDI1, PGS1, NDUFB8, NIT1, GPI, UQCRFS1, FDXR, TRIAP1, NARS2, PAK5, FDX2, TARS2, CYB5R3, HSCB, TIMM29, MGARP, NDUFV2, YME1L1, GRPEL1, RARS1, CHCHD1, NDUFV1, ATP5F1B, SDHA, ATP5ME, DHX30, MICOS10, LYPLAL1, LONP1, ENTHD1, MTG1, RCC1L, SAMM50, CCT7, TXNDC12, MIPEP, SHMT1, MRPL58, AURKAIP1, ADCK5, MRPL38, PREPL, BCS1L, CHCHD4, ALDOC, ISCA1, LACTB2, MRPL52, MRPL16, LRPPRC, COX10, NFU1, MCAT, AIFM2, AKR1B10, PTCD3, NDUFAF8, TMLHE, GFM2, AFG3L2, NDUFA9, SLC25A3, MTPAP, ATP5MJ, PPA2, PI4KA, RPIA, HSPA9, AIFM1, MRPS10, PTRH2, NDUFB7, NDUFAF3, PTPN4, ALAS1, ATP5PD, PTRH1, MRPL22, P4HB, HADH, HIGD2A, DUT, MTIF2, SDHAF2, PLPBP, MRPS9, MRPL13, POLRMT, RPS14, COQ5, MRPS14, MRPS30, RAB5IF, MTHFD1, IARS2, TOMM40, NDUFB4, SURF1, MRPS16, MFN2, TRNT1, OPA1, ACSF2, EMC2

Column: can-24-4211_supplementary_table_2_suppst2.xlsx-Ref-D0-Unnamed_2
Genes (30): GADD45GIP1, CHCHD5, TUFM, MRPL53, GUK1, PAK5, LONP1, COX17, ACSF2, CCT7, C8orf82, ISCA2, UQCR10, RAB5IF, DUT, ETFA, LIPT2, TIMM29, TCAIM, MRPS18A, TRIAP1, ADCK5, AIFM2, GLRX5, CHCHD1, MRPL41, GFER, NDUFA13, PHB2, LARS2

Column: can-24-4211_supplementary_table_2_suppst2.xlsx-Ref-D0-Unnamed_3
Genes (30): TKT, PGS1, RAB5IF, FDX2, GLRX5, ISCA2, GRPEL1, FDXR, LARS2, DUT, GAPDH, HSCB, COX7C, PHB2, CCT7, GPX4, ABCB7, GFER, LONP1, NDUFA13, TIMM29, YARS2, PAK5, VDAC3, PRDX5, COX17, MRPL53, C8orf82, GADD45GIP1, TPI1

Column: can-24-4211_supplementary_table_2_suppst2.xlsx-Ref-D0-Unnamed_4
Genes (30): GRPEL1, COQ5, DNA2, TARS2, GUK1, DUT, PAK5, PTRH2, GPX4, HSPD1, PGS1, PNPO, CCT7, MRM2, RPIA, DHODH, NOA1, SOD1, C8orf82, PTRH1, CHCHD4, HSCB, PDE12, CYC1, TRUB2, MGARP, RPL34, ATP5F1E, TIMM29, MRPL19

Column: can-24-4211_supplementary_table_2_suppst2.xlsx-Ref-D0-Unnamed_10
Genes (29): PAK5, MRPL53, MRPL57, ADCK5, LIPT2, AURKAIP1, ISCA2, MRPL4, TUFM, RAB5IF, MRPS24, LARS2, ATP5F1B, MRPL12, DUT, MRPS35, IDI1, TIMM10, MRPL41, MRPS16, GLRX5, COX17, TIMM29, GADD45GIP1, HSD17B10, GFER, NDUFA13, GRPEL1, YARS2

Column: can-24-4211_supplementary_table_2_suppst2.xlsx-Ref-D0-Unnamed_12
Genes (29): TXNRD1, DARS2, MGARP, ACOX3, RPL10A, COA5, BCS1L, NDUFA1, PRELID1, TK1, HSPE1, COX7C, PHB2, MRPS14, COX17, SOD1, LARS2, PRORP, SUPV3L1, MRPL14, CYC1, NFS1, MRPL33, MRPL42, BLTP2, MFN2, ISCA2, MRPL28, MRPS18A

Column: can-24-4211_supplementary_table_2_suppst2.xlsx-Ref-plasmid-Unnamed_1
Genes (308): GUK1, METAP1D, PCK2, TMLHE, AURKAIP1, TIMM17A, RPL34, HADH, SUCLG1, MRPL43, GLRX5, PARS2, MRPL30, NDUFB1, ATP5PD, MIX23, GRPEL1, CHCHD1, CHCHD7, CARS2, TRUB2, TRIAP1, DLST, SCO1, PPA2, OPA1, HSPA9, MRPL33, HIGD2A, RTN4IP1, FECH, MRPL40, MRPL16, PRSS35, ACAD9, KARS1, CYC1, FDXR, COX7B, TIMM9, SERHL2, MTX2, GFM2, GPX4, SDHA, COX20, AGR2, RPS15A, ATP5F1B, TIMM13, DNAJC11, GATB, DUT, ARL2, TFAM, MRPL34, BLTP2, MRPL48, COASY, MRPS14, GLOD4, PARK7, PTPMT1, PREPL, SECISBP2, IARS2, SLC30A9, TARS1, TUFM, RCC1L, PRELID1, PTCD3, NFU1, MRPL12, GLRX2, VARS2, TIMM10, ATP5ME, MTFMT, GFER, POLG2, MRPL41, FASTKD5, MTRF1L, LRPPRC, TRNT1, MTG1, MRPS2, FIS1, FPGS, SLC3A2, NDUFA1, ABCB7, MRPL2, MFN2, NDUFV1, COA6, ATP5F1D, SLC25A24, COX14, CCT7, MGARP, PHB1, HSPD1, COX7C, TFB1M, GADD45GIP1, ETFRF1, PCCA, NDUFB4, RCN2, PGS1, PHB2, NDUFB6, ISCA2, MIPEP, TRMU, ATAD1, FDX2, AKR1B10, MRPS31, SUPV3L1, NDUFS2, COA7, MRPL52, ACOX3, SPTLC2, TXNDC12, PTRH2, CHCHD4, TKT, MICOS10, COX16, ATP5F1C, ACOX1, SURF1, YME1L1, PTPN4, UQCRC1, RFK, IDH3A, NFS1, NDUFS8, RARS1, MRPL57, IMMP1L, ATP5PB, IMMT, HSCB, TEFM, NDUFA9, HSD17B4, OSBPL1A, ALKBH1, CYCS, RPS14, OXSM, NT5DC3, STARD7, QRSL1, EARS2, MRPS10, NDUFAF8, FXN, RPL35A, LIPT1, TOP1MT, FASTKD1, ABHD10, MRPL49, SETD9, ATP5MF, PMPCA, PAK5, DHX30, COX15, TPI1, MRPS18A, GK, GAPDH, ALDH18A1, SAMM50, PAICS, MRPS27, SARS2, UQCRFS1, DHODH, MYC, PRORP, NDUFA8, COQ10B, TOMM20, NUCB2, CCDC90B, MRPL3, COQ5, YARS2, NDUFAF2, MRPL13, MRPL15, DTYMK, METTL17, ACADM, MTIF2, MRPL44, PMPCB, TWNK, AK4, NDUFB7, GFM1, POLRMT, DDX28, SOD1, MRPS12, HSPE1, PDE12, RPUSD4, LYRM4, NDUFV2, ACO2, LARS2, MRPL50, FAM185A, ABCD1, RPS18, HMBS, NDUFAF6, PPWD1, RARS2, CPT2, THG1L, MRRF, MRM2, NARS2, ALDH1L2, PDHX, SOD2, PDSS2, PSMA6, DARS2, MRPS18C, TOP3A, TIMM29, PNPT1, MRPL53, NDUFS1, ME2, COA5, RPL10A, MTG2, ENTHD1, DNM1L, ALDH5A1, DNAJA3, TARS2, AIFM1, ATP5F1A, TXNRD1, TIMM44, MRPS25, MRPL21, MRPS34, MTERF4, PET100, SDHB, PSAT1, AFG3L2, SDHAF2, MRPL4, MRPS23, MRPS22, FARS2, HMGCS1, MRPS7, SLC25A40, C1QBP, TAMM41, MRPS9, UQCRB, NME3, ISCA1, MARS2, COX4I1, PRELID3B, COX17, HSD17B10, MRPL39, SLC25A3, LYRM7, MRPL32, COQ4, CMC4, CLPP, MRPL17, DNA2, CCDC51, MRPL28, TSFM, COX6B1, BCS1L, LIPT2, COX10, LYPLAL1, ELAC2, LONP1, MTPAP, MRPL42, SLC25A27

Column: can-24-4211_supplementary_table_2_suppst2.xlsx-Ref-plasmid-Unnamed_2
Genes (30): DUT, RARS1, PPA2, MRPL39, NFS1, DLST, IARS2, RPL35A, ISCA2, HSPD1, ABCB7, RPL10A, CPT2, PHB2, MRPS18C, RPS14, ELAC2, SOD1, PNPT1, GPX4, GRPEL1, PSMA6, PRELID1, TXNRD1, HADH, PPWD1, CCT7, LONP1, DNA2, RPS18

Column: can-24-4211_supplementary_table_2_suppst2.xlsx-Ref-plasmid-Unnamed_3
Genes (30): NFS1, DUT, GPX4, TPI1, COX7C, COX17, GFER, GRPEL1, CLPP, PRELID1, FDX2, DHODH, DTYMK, GAPDH, PHB1, MYC, RPS18, RPL10A, LONP1, MRPS34, ISCA2, CCT7, GUK1, SLC3A2, PHB2, HSPD1, HSCB, RPL35A, YARS2, PRELID3B

Column: can-24-4211_supplementary_table_2_suppst2.xlsx-Ref-plasmid-Unnamed_4
Genes (30): CMC4, IMMT, TOMM20, PTRH2, GLOD4, TARS2, SETD9, TXNDC12, COX4I1, SOD1, PTPN4, RPL34, PRELID1, MRPS9, TIMM13, MTIF2, HSD17B4, MRPS27, RARS1, NDUFB1, NDUFB6, CHCHD4, AK4, RCN2, MRPL43, DHX30, NME3, TRUB2, FAM185A, BLTP2

Column: can-24-4211_supplementary_table_2_suppst2.xlsx-Ref-plasmid-Unnamed_34
Genes (29): FPGS, DHODH, CYCS, TIMM10, HSPE1, ACOX1, DTYMK, VARS2, DNAJC11, PSMA6, SERHL2, MARS2, HSPA9, ATP5F1A, HSPD1, BCS1L, LONP1, TWNK, MRPL57, YARS2, MFN2, PHB2, RPS18, TIMM17A, MRPS25, COX15, SDHA, FDXR, HMGCS1

Column: can-24-4211_supplementary_table_2_suppst2.xlsx-Ref-plasmid-Unnamed_44
Genes (29): MRPS18C, MRPL44, PSMA6, SLC30A9, MRPL53, DARS2, MRPL52, ATP5PB, RPL34, SLC25A3, MRPL15, ATAD1, PET100, PPA2, ABCB7, MIX23, LYRM7, LYPLAL1, UQCRB, MRPL48, CLPP, PNPT1, SLC25A27, UQCRFS1, AKR1B10, NARS2, MTERF4, NDUFAF2, MRPS10
